Paper: PMC7596966
Gene lists read by software from the paper's tables and supplementary files (Rummagene). Names were converted to human gene symbols, whatever the organism studied; row order is not kept.

Column: 13046_2020_1748_MOESM1_ESM.docx-0-UPK1A-AS1
Caption: performed according to the manufacturer’s instructions using Lipofectamine RNAiMAX Reagent (Invitrogen, USA). For lentivirus UPK**1**  Additional file 1 Figure S1. UPK1A-AS1 promotes HCC cell proliferation. Figure S2. Knocked down of UPK1A-AS1 inhibits G1/S transition of HCC cells. Figure S3. Downregulation of EZH2 decreases cell cycle-related genes expression. Figure S4. Correlation of EZH2 and its targets in HCC samples. Figure S5. UPK1A-AS1 interacts with EZH2. Figure S6. UPK1A-AS1 promotes HCC cell proliferation in part by sponging miR-138-5p. Figure S7. Expression level of UPK1A-AS1 in normal tissues and cancers. Figure S8. Highly expressed EZH2 correlates with poor prognosis in patients with HCC. Figure S9. Overexpression of EZH2 predicts poor prognosis in patients with HCC. Table S1. Primers and Oligonucleotides used in this study. Table S2. Antibodies used in this study
Genes (7): CCNB2 CCNB1 CDK6 CDK2 CDK4 CCNE1 CCND1
